Paper: PMC9438739
Gene lists read by software from the paper's tables and supplementary files (Rummagene). Names were converted to human gene symbols, whatever the organism studied; row order is not kept.

Column: fbioe-10-973886.nxml--Gene_primer_target
Caption: genes examined were RUNX2, BMP2, CD31 and VEGF. The primer sequences are detailed in **Table 1**  RT–PCR primersGAPDHRUNX2BMP2CD31VEGF
Genes (5): BMP2, GAPDH, PECAM1, RUNX2, VEGFA
